Paper: PMC7759015
Source: Rummagene, which extracts columns of genes from supplementary tables. Genes are given as human symbols even where the study used another organism, and not in the table's order.

Column: medscimonit-26-e927491.nxml--Gene_name
Caption: (ranked 2), ALB (ranked 3), TNF (ranked 4), and VEGFA (ranked 5) (Figure 3, **Table 2**)  Information relating to the 5 key target genes, as determined by the cytohubba plug-in in Cytoscape softwareIL6INSALBTNFVEGFA
Genes (5): TNF, INS, ALB, IL6, VEGFA
